Gene lists read by software from the paper's tables and supplementary files (Rummagene). Names were converted to human gene symbols, whatever the organism studied; row order is not kept.

Genes (21): WWC1, BCL2, HMGB1, TXNIP, GSDMD, KLF6, SOCS3, DDX5, SIRT1, AIFM1, CXCL12, MAPK1, NLRP3, CLDN2, ATG7, PDK1, TRAF6, HIPK1, PPARA, GOLPH3, OXSR1
Column: fphar-16-1627253.nxml-TABLE_1-miRNA_downstream_targets

Paper: PMC12247304
